Paper: PMC11810071
Source: Rummagene, which extracts columns of genes from supplementary tables. Genes are given as human symbols even where the study used another organism, and not in the table's order.

Column: nihms-2052128.nxml-Table_1-Antibodies
Genes (10): CD81, GFAP, GPAT3, MBP, PDGFRA, CD63, GALC, CD9, HSPA1A, MOG

Column: nihms-2052128.nxml-Table_2-Abbreviation
Genes (15): GFAP, PLP1, MAG, NES, MBP, CD9, GALC, PDGFRA, CD63, CNP, MOG, VIM, ELANE, CD81, HSPA1A
